Source: Rummagene, which extracts columns of genes from supplementary tables. Genes are given as human symbols even where the study used another organism, and not in the table's order.

Genes (5): EEF1A1, EIF2AK1, FASN, GAPDH, NEO1
Column: ncrna-11-00063.nxml-Table_2-Target_Gene

Paper: PMC12452697
